Paper: PMC11830572
Gene lists read by software from the paper's tables and supplementary files (Rummagene). Names were converted to human gene symbols, whatever the organism studied; row order is not kept.

Column: CTM2-15-e70189-s002.docx-1-GeneID
Genes (9): EEIG2, LMBRD1, BRCA2, SLC36A4, MGAM, RFX7, HIF1A, PDE4D, MCTP1
